Gene lists read by software from the paper's tables and supplementary files (Rummagene). Names were converted to human gene symbols, whatever the organism studied; row order is not kept.

Genes (121): ABCD2 ADA2 AIF1 AMPD1 ARHGAP9 ASGR2 BIN2 BLK BTK BTNL8 C20orf141 CASS4 CCL5 CCR2 CD1A CD1B CD1C CD1E CD2 CD27 CD28 CD300LF CD37 CD3D CD3E CD40LG CD5 CD6 CD72 CD79A CD79B CD8A CHIT1 CLEC10A CLEC9A CLNK CSF2RB CTLA4 CXCL9 CXCR3 CXorf65 CYSLTR2 CYTIP FCMR FERMT3 FOXP3 GMFG GNG8 GPR171 GRAP2 GZMK GZMM HLA-DQA1 IGLL5 IGSF6 IL12RB1 IL16 IRF4 ITK JAK3 JAKMIP1 JAML JCHAIN KCNA3 KLHL6 KLRD1 LAPTM5 LAX1 LILRA4 LST1 LY9 MPEG1 MS4A6A NCF1 NFAM1 P2RX1 P2RY10 P2RY13 P2RY8 PILRA PLA2G7 PLD4 POU2AF1 PPP1R16B PSTPIP1 PTGDS PTPN7 PYHIN1 RAB33A RASGRP2 RASSF4 RHOH RIPOR2 SCML4 SCUBE1 SELL SELP SELPLG SH2D1A SIGLEC1 SIGLEC10 SIT1 SLA2 SLAMF1 SLAMF6 SNX20 TBX21 TCL1A TESPA1 THEMIS TIGIT TIMD4 TLR10 TMEM273 TNFRSF8 TNFSF8 TRAT1 TREM2 TTC24 VCAM1 ZNF831
Column: Table3.doc-0-Gene
Caption: Click here for additional data file

Genes (10): CD27 CD96 KLRK1 LAG3 LTA PDCD1 PVR TIGIT TNFRSF13C TNFRSF17
Column: fgene-13-933798.nxml--Gene_symbol
Caption: The biological functions and the risk coefficients of the 10 genes are shown in **Table 2**  Function and risk coefficients of the genes involved in the prognostic signatureCD96LAG3PDCD1TIGITCD27KLRK1LTAPVRTNFRSF13CTNFRSF17

Genes (145): ABCD2 ADA2 AIF1 AMPD1 ARHGAP9 ASGR2 BIN2 BLK BTK BTLA BTNL8 C20orf141 CASQ1 CASS4 CCL5 CCR2 CCR7 CD1A CD1B CD1C CD1E CD2 CD27 CD28 CD300LF CD37 CD3D CD3E CD3G CD40LG CD48 CD5 CD6 CD72 CD79A CD79B CD8A CHIT1 CLEC10A CLEC9A CLNK CSF2RB CST7 CTLA4 CXCL9 CXCR3 CXCR6 CXorf65 CYBB CYSLTR2 CYTIP FCMR FERMT3 FOXP3 GMFG GNG8 GPR171 GPR18 GPR183 GRAP2 GZMK GZMM HLA-DQA1 ICOS IGLL5 IGSF6 IL12RB1 IL16 IRF4 ITK JAK3 JAKMIP1 JAML JCHAIN KCNA3 KCNJ10 KLHL6 KLRD1 LAPTM5 LAX1 LILRA4 LST1 LY9 MPEG1 MS4A4E MS4A6A NCF1 NFAM1 P2RX1 P2RY10 P2RY13 P2RY8 PILRA PLA2G2D PLA2G7 PLD4 POU2AF1 PPP1R16B PRAM1 PRKCB PSTPIP1 PTGDS PTPN7 PYHIN1 RAB33A RASAL3 RASGRP2 RASSF4 RHOH RIPOR2 SAMSN1 SCML4 SCUBE1 SELL SELP SELPLG SH2D1A SIGLEC1 SIGLEC10 SIT1 SLA2 SLAMF1 SLAMF6 SNX20 SP140 SPIB TBC1D10C TBX21 TCL1A TESPA1 THEMIS TIGIT TIMD4 TLR10 TMEM273 TNFRSF8 TNFSF8 TRAT1 TREM2 TREML1 TTC24 UBASH3A VCAM1 WAS ZNF831
Column: Table2.doc-0-Gene
Caption: Click here for additional data file

Paper: PMC9666757
